Source: Rummagene, which extracts columns of genes from supplementary tables. Genes are given as human symbols even where the study used another organism, and not in the table's order.

Genes (7): CAT CGA FBN2 FLVCR2 PCYT1A TSHZ1 UGT8
Column: rsos182050supp1.doc-2-Female-informative_BC46_1; rsos182050supp1.doc-2-Male-informative_BC35_1
Caption: Suppl Material 291118

Paper: PMC6458377
